Gene lists read by software from the paper's tables and supplementary files (Rummagene). Names were converted to human gene symbols, whatever the organism studied; row order is not kept.

Genes (7): KLF6 DENND2B SDCBP MMP11 ST7 CD82 CRYBG1
Column: mbio.01722-25-s0002.xlsx-Table_list-Unnamed_1

Paper: PMC12345210
